Paper: PMC11817789
Gene lists read by software from the paper's tables and supplementary files (Rummagene). Names were converted to human gene symbols, whatever the organism studied; row order is not kept.

Column: cells-14-00169.nxml-Table_4-GPCR
Genes (22): GPR132 GPR137C GPR150 GPR153 GPR155 GPR156 GPR158 GPR162 GPR17 GPR173 GPR180 GPR183 GPR20 GPR22 GPR25 GPR26 GPR27 GPR34 GPR62 GPR68 GPR85 GPR88
